Source: Rummagene, which extracts columns of genes from supplementary tables. Genes are given as human symbols even where the study used another organism, and not in the table's order.

Genes (484): HNRNPA3, MND1, CENPN, GLI3, EZH2, CARHSP1, MCM8, MDC1, SLC20A1, DPYSL2, GTPBP2, HMGN2, SAP130, COLGALT1, ITGB3BP, CENPK, EMP2, PLK4, KIF24, PPRC1, NOLC1, UCK2, TRA2B, RAD51AP1, CDC25A, BORA, TSR1, NEDD4, DTL, PDS5B, LCORL, CENPQ, RSBN1, RMI2, DUT, DCAF16, ACP1, GNB4, SIN3A, NCAPG, KIF2A, H4C3, HNRNPDL, DCLRE1A, LIN54, CNP, YARS1, E2F8, FANCD2, MBOAT1, CDC7, GINS1, E2F7, CENPS, NOC3L, POLA1, CDK1, NCAPG2, PAQR4, ACTL6A, ASF1B, PPAT, FANCL, GPR180, BTG1, PATL1, PARP1, PLSCR1, MCM10, NCAPH2, TMEM18, SMAD2, BCS1L, DCK, ANLN, ATF2, LIN9, TUBG1, UBR7, CDCA7, SKA2, YEATS4, GINS2, CENPU, NUCKS1, NUP188, TCAF1, KCMF1, CHAF1A, RRM1, GATAD2A, HNRNPAB, NUP107, SMAD1, GPR137C, MZT1, R3HDM1, CLSPN, CCT5, H2AZ1, ELP5, PRIM2, BAZ1B, S100PBP, RMI1, H2AZ2, SLF2, NCOA5, HNRNPU, TIPIN, RFC3, TTLL7, ILF3, PIGW, H3C7, UBE2R2, H4C9, HSPD1, TMX1, MTHFD1, CDK5RAP2, NEMP1, CNOT9, CLIC4, FEN1, FANCG, NPAT, HLTF, SSRP1, MCM7, INSR, CCDC18, WDR62, LRRCC1, ARL6IP6, RNF4, ZGRF1, HSP90AA1, SSBP2, UCHL5, CDK2, GK, CHCHD3, HACD2, CASP8AP2, MCM5, SIVA1, OBI1, CDKN2C, RFC1, EXOSC2, SPATA33, IFT80, TAF5, MYBL2, CCDC34, MAT2A, XRCC2, HMGB2, UNG, BEND3, H2BC9, CDKN2D, TNPO3, SMC3, DSN1, CASP2, RHEB, FKBPL, CDC6, SMC1A, SPRED1, DNA2, SENP1, SP1, IPO9, GPD2, NTAQ1, CDC45, GABPB2, SNRPA, PRR11, ZNF367, NUDT21, RMND1, JUND, GINS3, MMS22L, CBX3, HAUS8, KNTC1, UHRF1, ARRB2, MEIS2, RAD54L, ATAD2, CAD, TREX1, HAUS1, LSM6, WDR76, AHCTF1, H4C1, SNRPD1, NFIC, CBX1, RRM2, HMGB1, POGLUT3, SFR1, ASXL1, RAD1, TOR1AIP1, QSER1, NUP205, POLE2, E2F2, PRELID3A, IGF2BP1, H2BC17, SLC25A40, FAM111B, BUB1B, PRIM1, FANCE, NFATC2IP, HNRNPA2B1, PASK, PHLPP1, POLD2, METTL2B, LRRC8C, RFC2, RIF1, MYB, DDX20, RFC4, TLE1, CNTLN, ANO6, USP39, SMPD4, GTPBP3, IVNS1ABP, HAUS2, NUP155, GPRC5B, TIMELESS, CEP57, RBL1, QTMAN, RFC5, ZBTB14, NUP62, MUTYH, ANP32E, HEATR1, DHX15, C1orf174, ATAD3A, TRIM37, NASP, HAUS5, ATAD5, STAG1, FIRRM, UBTF, EXOSC8, DDX21, TICRR, MCM4, CEP152, SLF1, MAGOHB, LSM3, KLF11, SLC1A5, SNRPB, FBXO5, SKP2, BRCA2, RANBP1, DNMT1, CCHCR1, CLUH, NUP58, TOPBP1, H2AC15, PDS5A, RAB8A, CDT1, PRKDC, CREBZF, MIS12, H2AC11, CDKAL1, RTTN, CISD2, RFWD3, TPR, NSD2, USP1, RNASEH2A, SRSF7, DCLRE1C, XRCC1, NAV2, DCLRE1B, KIF15, WRN, PBX3, POT1, NF2, SP4, ZRANB3, PIM1, FAM111A, SRSF1, LSM4, GGCT, CEP192, MCMBP, PHF13, TFDP1, HNRNPA0, PTGES3, OARD1, FANCC, CEP78, POLA2, ATAD3B, FOXRED1, RNPS1, RPA2, POLD3, CBX5, SLBP, MSH6, DDX55, HSPE1, ORC3, HNRNPA1, RIBC2, SMARCA5, INTS7, ROCK2, RBBP7, STIL, WDHD1, PHF19, TK1, SF3B3, DNAJC9, NSD3, JADE2, SUPT16H, CEP295, BRIX1, RAD51, CDCA7L, CHRAC1, ORC1, ERLIN1, TMPO, LOXL3, ABCE1, USP37, H2AC17, SRSF10, AFMID, CENPH, NUP50, DBF4, EXO1, AK2, BUB3, ESCO2, DGCR8, FAM76B, CAPRIN1, DIAPH1, H1-10, MYC, KIF18A, CNOT1, GART, MRPL17, HMGXB4, PKP4, SF1, LIN52, PCLAF, NOP58, REXO5, SMC4, CHAF1B, TMEM138, KPNB1, AURKA, TOE1, AZIN1, OIP5, SMC5, ATF7IP, BARD1, PCNA, ZMYND19, HSPA8, E2F1, MCM3, BLM, FAM161A, TCF19, STMN1, NUP85, RBBP4, MAD2L1, HAUS4, CTDSPL2, KMT2A, FANCI, SUZ12, AMD1, KNOP1, NUSAP1, NUF2, HELLS, PSMC3IP, TYRO3, POLD1, HMBS, LRR1, FUS, BRCA1, LMNB1, FAF1, MYO19, FBXO4, DEK, MAP3K5, DDX11, H4C4, CHEK1, POLE, SLC25A36, DDX46, MSH3, PAICS, TFAP4, PNN, DONSON, IQCC, CEP55, EXOSC9, CENPM, DCPS, MAZ, MCM6, GMPS, LARP7, GRPEL2, NCAPD3, NUP98, WEE1, POU2F1, TTI1, MTF2, HAT1, TCP1, PCF11, KAT7, CMC2, MSH2, HNRNPD, HNRNPR, CTCF, BRIP1, CCNE2, SRSF2, GMNN, MTBP, SLC3A2, MCM2, INO80
Column: 41418_2022_988_MOESM1_ESM.xlsx-Tabelle1-p53-p21-RB_targets
Caption: the genome-wide analysis yielded 415 genes regulated by p53-p21-RB signaling (Table 1, Supplementary Table **S1**)  Suppl. Table S1 - p53-p21-RB targets

Genes (484): WDR76, H2AZ2, IQCC, CLUH, DBF4, BARD1, NUP98, MRPL17, NUF2, NOLC1, KMT2A, AK2, SP4, CHRAC1, SKP2, H2AC17, GLI3, KIF24, FEN1, USP39, DONSON, RANBP1, LRR1, ERLIN1, MSH2, MYO19, SAP130, INTS7, PRIM1, TREX1, SP1, EXOSC2, RMI1, GINS2, FANCC, JUND, E2F8, PARP1, PDS5B, CBX5, CREBZF, TTLL7, EXO1, HAUS8, CDC45, CARHSP1, H2BC9, TRIM37, KNTC1, SMARCA5, SKA2, LIN52, RAD1, CTDSPL2, RIF1, PHF13, MAGOHB, BRCA2, STMN1, NOP58, CEP152, AFMID, ZGRF1, SMC5, POGLUT3, DNA2, SPRED1, CDK2, HSP90AA1, PSMC3IP, NF2, CCDC34, CDC6, H4C3, SLF2, UBTF, ACTL6A, DUT, RRM2, SFR1, AHCTF1, AZIN1, PDS5A, CDKN2C, INSR, BTG1, ZRANB3, CNP, SIN3A, MCM7, HNRNPA1, TUBG1, DSN1, ORC1, GK, DTL, YARS1, C1orf174, RAD54L, NAV2, GTPBP3, H3C7, GATAD2A, NCAPD3, HNRNPU, ILF3, DDX20, TMEM138, ITGB3BP, KIF15, ATAD3A, TCF19, ARRB2, NUP107, GMPS, SF3B3, DCPS, DDX11, CENPQ, TLE1, LARP7, MCM4, TPR, QTMAN, SSRP1, GART, SNRPB, SENP1, TCAF1, KIF2A, CHCHD3, BRCA1, SSBP2, SRSF7, ATF2, TICRR, BRIP1, CNOT1, SMC4, SLC1A5, POLE2, HMGB2, USP37, CENPK, S100PBP, OIP5, NEMP1, MAZ, LRRC8C, RNASEH2A, CEP192, SLC25A36, NCAPG, LMNB1, FBXO5, CDC7, GNB4, MCM8, DNMT1, ZNF367, HEATR1, ATF7IP, GTPBP2, CENPM, CCT5, OARD1, SPATA33, CENPH, HNRNPA0, CDC25A, UBE2R2, RMI2, CHEK1, MYBL2, TMX1, FUS, PAQR4, PCF11, ORC3, FBXO4, ASXL1, SMAD2, SLC3A2, PCLAF, PAICS, NSD3, GRPEL2, RFC1, TNPO3, MTBP, CASP2, MCM6, RPA2, ROCK2, PPRC1, MSH6, EZH2, NFATC2IP, NCAPG2, TOR1AIP1, CISD2, KCMF1, H2AZ1, ASF1B, PKP4, IGF2BP1, KIF18A, FANCL, ATAD2, LRRCC1, HNRNPA3, DCLRE1B, UBR7, FAM76B, RFC5, MAP3K5, PRELID3A, UHRF1, CDKN2D, KLF11, SRSF1, MCM3, PATL1, RFC3, NUP50, HNRNPD, GABPB2, TK1, PRKDC, CCHCR1, MTHFD1, IVNS1ABP, SUPT16H, KAT7, HAT1, NUDT21, SNRPD1, NUSAP1, CTCF, CLIC4, NPAT, CDCA7L, POU2F1, AMD1, STIL, MCM2, CDK5RAP2, HNRNPAB, HNRNPA2B1, HAUS1, GPR180, NUCKS1, TOE1, SLF1, DDX46, LSM6, CAPRIN1, GPR137C, GINS3, ACP1, DCLRE1A, TMEM18, RMND1, INO80, CHAF1B, CEP295, SF1, CNOT9, SMC3, CEP57, H2AC15, NUP62, DCAF16, NSD2, HNRNPR, RBBP7, FAM111A, E2F1, ANLN, CAD, TIMELESS, GMNN, POLA1, NEDD4, TCP1, TFAP4, RAD51, HAUS4, RHEB, FAF1, POLA2, CEP78, NUP155, PNN, PBX3, H4C1, SLC25A40, METTL2B, FKBPL, PLK4, NTAQ1, CMC2, IFT80, CDT1, FAM161A, DDX55, ARL6IP6, POLD3, TSR1, LCORL, CEP55, ZMYND19, DCLRE1C, HSPD1, SUZ12, CENPU, BORA, MYB, BLM, BRIX1, ANO6, RSBN1, SLBP, ELP5, NUP85, ANP32E, NASP, MAT2A, WEE1, BEND3, HMGXB4, FANCG, RBBP4, FANCI, DCK, SMC1A, DIAPH1, CNTLN, HSPE1, DDX21, MZT1, PTGES3, COLGALT1, SLC20A1, LSM3, WRN, PHLPP1, DPYSL2, ZBTB14, POLD1, NCAPH2, DGCR8, SNRPA, CDCA7, RFC2, SRSF10, MMS22L, LIN54, R3HDM1, E2F2, CENPN, XRCC1, PPAT, GPD2, CCDC18, HMBS, PIGW, CHAF1A, NUP205, PLSCR1, MIS12, BAZ1B, PRR11, KPNB1, TOPBP1, WDR62, TFDP1, LOXL3, SMPD4, GGCT, PIM1, RNF4, HSPA8, H2BC17, QSER1, MEIS2, DEK, UCHL5, CBX3, CDK1, JADE2, MCM5, RBL1, H4C4, LSM4, LIN9, BUB1B, HAUS5, TTI1, NUP58, HACD2, ATAD5, TIPIN, RRM1, BUB3, HLTF, DHX15, TAF5, POT1, MAD2L1, RTTN, H1-10, ABCE1, FIRRM, WDHD1, HMGN2, AURKA, UNG, CCNE2, HELLS, HNRNPDL, PASK, MDC1, SRSF2, RNPS1, EXOSC9, RAB8A, CDKAL1, BCS1L, RIBC2, H2AC11, RFWD3, NOC3L, POLE, USP1, H4C9, CLSPN, NCOA5, REXO5, NUP188, ATAD3B, POLD2, GPRC5B, MUTYH, FOXRED1, YEATS4, TMPO, EMP2, PHF19, GINS1, HAUS2, OBI1, E2F7, MTF2, NFIC, TRA2B, RAD51AP1, MSH3, MND1, KNOP1, MCM10, RFC4, PCNA, HMGB1, MCMBP, SMAD1, CASP8AP2, IPO9, XRCC2, MYC, FANCD2, DNAJC9, TYRO3, UCK2, H2AC12, ESCO2, MBOAT1, FAM111B, STAG1, PRIM2, FANCE, SIVA1, CBX1, EXOSC8
Column: 41418_2022_988_MOESM1_ESM.xlsx-Tabelle1-Unnamed_2
Caption: the genome-wide analysis yielded 415 genes regulated by p53-p21-RB signaling (Table 1, Supplementary Table **S1**)  Suppl. Table S1 - p53-p21-RB targets

Genes (160): FANCC, CAPRIN1, FANCE, CEP295, CASP8AP2, BRCA1, CDCA7, CCNE2, BTG1, CHAF1B, E2F8, ARL6IP6, DUT, CCHCR1, CLSPN, AMD1, CDC45, ATAD3A, ATAD5, DNAJC9, BARD1, ATAD2, DSN1, CENPN, FANCL, BAZ1B, CARHSP1, EXOSC9, GNB4, CAD, CENPK, CDC25A, AK2, CDC6, CMC2, EXOSC8, ANP32E, FIRRM, FAM76B, CBX3, CDKN2D, CEP55, GK, GGCT, ATF2, AFMID, CISD2, GABPB2, ANLN, BRIP1, DCLRE1C, DCK, DCAF16, BCS1L, FAM161A, DNMT1, CDK2, CDT1, GLI3, AHCTF1, ERLIN1, DGCR8, BUB1B, CEP152, DBF4, CHAF1A, FAM111B, CEP57, DDX46, E2F7, FAM111A, CEP78, GMPS, DONSON, E2F2, CREBZF, DCPS, CDKAL1, CDCA7L, CTDSPL2, CCT5, CLUH, EXOSC2, AURKA, DDX20, GINS3, CHRAC1, CBX1, ACTL6A, GINS1, FEN1, GMNN, DEK, EXO1, BLM, FOXRED1, FANCD2, ELP5, CHCHD3, C1orf174, BUB3, DTL, E2F1, CDK1, GINS2, CENPM, CENPQ, BRIX1, DCLRE1B, CDKN2C, FKBPL, SLF1, DHX15, FAF1, CDC7, BEND3, GATAD2A, CHEK1, ASXL1, ABCE1, EZH2, CENPH, ESCO2, DCLRE1A, CNP, ANO6, DDX11, BORA, CASP2, AZIN1, DIAPH1, FUS, FANCI, CLIC4, BRCA2, COLGALT1, CDK5RAP2, ATF7IP, CCDC18, ASF1B, EMP2, ACP1, DDX21, ATAD3B, DDX55, SLF2, CTCF, GART, CBX5, CEP192, DPYSL2, CNOT1, DNA2, FBXO4, FBXO5, FANCG, CNTLN, ARRB2, CENPU, CCDC34
Column: 41418_2022_Article_988.nxml--p53-p21-RB_targets
Caption: from a genome-wide dataset were employed to further select genes binding RB and specifically E2F**1**  Genes regulated by p53-p21-RB signalingGenePDS5APDS5BPHF13PHF19PHLPP1PIGWPIM1PKP4PLK4PLSCR1PNNPOLA1POLA2POLD1POLD2POLD3POLEPOLE2POT1POU2F1PPATPPRC1PRIM1PRIM2PRKDCPRR11PSMC3IPPTGES3QSER1R3HDM1RAB8ARAD1RAD51RAD51AP1RAD54LRANBP1RBBP4RBBP7RBL1REXO5RFC1RFC2RFC3RFC4RFC5RFWD3RHEBRIBC2RIF1RMI1RMI2RMND1RNASEH2ARNF219RNF4RNPS1ROCK2RPA2RQCD1RRM1RRM2RSBN1RTTNS100PBPSAP130SENP1SF1SF3B3SFR1SIN3ASIVA1SKA2SKP2SLBPSLC1A5SLC20A1SLC25A36SLC25A40SLC3A2SLMO1SMAD1SMAD2SMARCA5SMC1ASMC3SMC4SMC5SMPD4SNRPASNRPBSNRPD1SP1SP4SPATA33SPRED1SRSF1SRSF10SRSF2SRSF7SSBP2SSRP1STAG1STILSTMN1SUPT16HSUZ12TAF5TCAF1TCF19TCP1TFAP4TFDP1TICRRTIMELESSTIPINTK1TLE1TMEM138TMEM18TMEM194ATMPOTMX1TNPO3TOE1TOPBP1TOR1AIP1TPRTRA2BTREX1TRIM37TSR1TTI1TTLL7TUBG1TYRO3UBE2R2UBR7UBTFUCHL5UCK2UHRF1UNGUSP1USP37USP39WDHD1WDR62WDR76WDYHV1WEE1WHSC1WHSC1L1WRNXRCC1XRCC2YARSYEATS4ZBTB14ZGRF1ZMYND19ZNF367ZRANB3

Genes (162): GTPBP3, PCF11, MSH3, NUP188, NFIC, NEDD4, OIP5, MCMBP, H4C3, HSP90AA1, MAZ, LRRCC1, POGLUT3, KIF18A, HMGB2, H2AC15, H2AC12, H4C4, H2AZ1, MEIS2, MAT2A, HNRNPDL, GTPBP2, KPNB1, HNRNPAB, H2AC11, IVNS1ABP, NUP155, HNRNPA1, PARP1, IPO9, HSPA8, NUP58, NASP, NAV2, LIN52, HNRNPA3, NUP62, PBX3, HNRNPR, NUP85, LMNB1, HNRNPD, H1-10, MCM10, HNRNPA0, HNRNPA2B1, PASK, MIS12, HAUS5, OARD1, NCAPD3, MSH2, H2BC9, NOP58, IFT80, MYC, LSM4, INTS7, NUCKS1, INSR, HELLS, H2BC17, MTBP, MRPL17, MMS22L, GPRC5B, NUP205, LOXL3, METTL2B, NCAPG2, JUND, KNOP1, MCM8, PCLAF, H2AC17, NUP98, MAD2L1, MTF2, KCMF1, ORC3, MND1, H4C1, KMT2A, IGF2BP1, MYB, LARP7, ITGB3BP, LSM6, GPD2, GPR137C, LRRC8C, NCAPG, MCM7, HSPE1, H2AZ2, MCM3, HACD2, HMGXB4, MAGOHB, KLF11, MAP3K5, MTHFD1, KIF15, PAICS, MSH6, KNTC1, KIF2A, MCM4, MCM5, NFATC2IP, NUF2, PCNA, HLTF, JADE2, NUSAP1, HNRNPU, GRPEL2, LIN54, NF2, ILF3, MDC1, HAUS4, LCORL, NOLC1, GPR180, ORC1, HAT1, PAQR4, MZT1, H4C9, MCM2, LIN9, NPAT, HEATR1, NCOA5, LRR1, NCAPH2, NUP50, HAUS1, KIF24, IQCC, HSPD1, MCM6, INO80, HMBS, NUDT21, MYO19, HAUS8, KAT7, LSM3, MBOAT1, H3C7, HMGB1, MYBL2, HAUS2, NOC3L, PATL1, MUTYH, QTMAN, HMGN2, NUP107
Column: 41418_2022_Article_988.nxml--Unnamed_6

Genes (162): RTTN, SLBP, POLD1, ZNF367, UHRF1, TIMELESS, WRN, SRSF1, TAF5, PPAT, XRCC1, SUZ12, SLC3A2, TRA2B, PPRC1, SMAD1, UBTF, POT1, RIBC2, WDHD1, RRM1, PTGES3, RIF1, SMARCA5, SSBP2, RAD51AP1, TMX1, TFDP1, WEE1, SFR1, RNASEH2A, TYRO3, PKP4, CNOT9, TMPO, RMND1, PIGW, RFWD3, SMPD4, PRR11, PLK4, SENP1, USP39, NTAQ1, RBBP7, TFAP4, WDR62, UBR7, SMC5, STMN1, TPR, TCAF1, PSMC3IP, SKA2, NSD3, RANBP1, SPRED1, RAD1, RFC4, SLC20A1, SP4, S100PBP, RRM2, SAP130, RBBP4, XRCC2, TNPO3, RNPS1, RAB8A, SNRPD1, RPA2, POLE2, RFC2, UCHL5, SLC25A40, RAD54L, TOPBP1, TIPIN, NEMP1, UCK2, TTI1, TICRR, PHF19, RMI1, RSBN1, RFC3, PRIM2, SUPT16H, SRSF2, UNG, OBI1, PDS5B, TCP1, RNF4, SLC25A36, POLE, SLC1A5, SMC4, ZBTB14, ROCK2, POLA2, RAD51, TK1, RBL1, R3HDM1, ZRANB3, PRELID3A, PRKDC, SIN3A, PRIM1, TOE1, TMEM138, YARS1, ZGRF1, ZMYND19, RMI2, TSR1, STAG1, USP37, POU2F1, SMAD2, SSRP1, TCF19, SPATA33, TMEM18, PIM1, PHLPP1, NSD2, SRSF10, WDR76, TTLL7, SKP2, POLA1, UBE2R2, TLE1, PLSCR1, PDS5A, RFC1, RFC5, POLD2, SIVA1, TUBG1, REXO5, TOR1AIP1, PNN, SP1, SRSF7, SNRPB, SMC3, RHEB, STIL, TREX1, QSER1, SMC1A, TRIM37, SNRPA, SF1, USP1, PHF13, YEATS4, SF3B3, POLD3
Column: 41418_2022_Article_988.nxml--Unnamed_12

Paper: PMC9090780
